Paper: PMC11724964
Gene lists read by software from the paper's tables and supplementary files (Rummagene). Names were converted to human gene symbols, whatever the organism studied; row order is not kept.

Column: 41698_2024_795_MOESM1_ESM.pdf-1-EPCAM
Genes (10): ACER2, ADAM10, GATA3, KRT17, KRT7, PSCA, S100A7, SNCG, TUSC3, UPK1A
